Paper: PMC12295076
Source: Rummagene, which extracts columns of genes from supplementary tables. Genes are given as human symbols even where the study used another organism, and not in the table's order.

Column: ijms-26-06935.nxml-Table_1-Gene
Genes (20): AKT1 AKT2 AKT3 DUSP6 EBF1 FLT3 IKZF1 INPP4B INPP5D KRAS NRAS PAX5 PIK3CA PIK3CB PIK3CD PIK3CG PIK3R1 PTEN PTPN11 TP53
